Paper: PMC12411428
Gene lists read by software from the paper's tables and supplementary files (Rummagene). Names were converted to human gene symbols, whatever the organism studied; row order is not kept.

Column: Table5.csv--ligand
Genes (17): ADM, ANGPT2, ANXA1, CCL14, CCL23, CCL3, CXCL16, CXCL2, EDN1, GAS6, IGFBP3, LGALS9, MDK, MIF, NAMPT, PPIA, PROS1

Column: Table5.csv--receptor
Genes (18): ACKR1, AXL, BSG, CALCRL, CCR1, CD44, CXCR6, EDNRB, FPR1, FPR3, HAVCR2, LRP1, MERTK, NUCLEOLIN, P4HB, PTPRC, TEK, TMEM219

Column: Table6.csv--ligand
Genes (16): ADM, ANGPT2, CCL14, CCL2, CCL5, CXCL2, EDN1, GZMA, IGFBP3, IL16, LGALS9, MDK, NAMPT, PPIA, TNF, VEGFC

Column: Table6.csv--receptor
Genes (13): ACKR1, BSG, CALCRL, CD4, EDNRB, F2R, FLT4, KDR, NUCLEOLIN, P4HB, TEK, TMEM219, TNFRSF1A

Column: DataSheet1.csv--geneID
Genes (9): CCL2, EPHA2, MYC, PIM1, RALGDS, RNF43, TNFRSF1A, WNT5A, ZFP36

Column: DataSheet2.csv--geneID
Genes (18): AVPR1A, CCL2, CYP7A1, DUSP6, EPHA2, GINS2, GRIA3, IL4R, IL6, MYC, NHEJ1, PTGS2, RALGDS, RNF43, TNFRSF1A, TUBB6, WNT5A, ZFP36
